Paper: PMC10773757
Source: Rummagene, which extracts columns of genes from supplementary tables. Genes are given as human symbols even where the study used another organism, and not in the table's order.

Column: DataSheet_1.docx-1-ID
Caption: selected, namely GSE40481 and GSE109345, which are mouse-derived, and GSE162694, which is human-derived ( **Supplementary Table S1**)  Click here for additional data file
Genes (38): ABCG5, ANXA2, BCL2A1, C1QB, CCL5, CD274, CD74, CFD, CIDEA, CXCL2, CYBA, CYP17A1, CYP51A1, FCER1G, FCGR3A, FDPS, FPR2, GDF15, GSTA5, HLA-DMA, HLA-DMB, HLA-DQA1, HLA-DQB1, HLA-DRB5, KRT23, LCN2, LGALS1, LGALS3, LMTK1, MMD2, MSMO1, SAA1, STARD4, TFF3, TLR2, TM7SF2, UBD, UGT1A4

Column: DataSheet_1.docx-2-LASSO
Caption: selected, namely GSE40481 and GSE109345, which are mouse-derived, and GSE162694, which is human-derived ( **Supplementary Table S1**)  Click here for additional data file
Genes (12): ANXA2, FADS2, IRF1, LCN2, LGALS3, MYH10, PLTP, SQLE, SREBF1, TNFAIP3, TP53, WWTR1

Column: DataSheet_1.docx-2-SVM
Caption: selected, namely GSE40481 and GSE109345, which are mouse-derived, and GSE162694, which is human-derived ( **Supplementary Table S1**)  Click here for additional data file
Genes (10): ACSL5, ANXA2, CAPG, CD44, CKB, LGALS3, PCSK9, PRKCB, SLC2A6, SQLE

Column: DataSheet_1.docx-2-Boruta_top10_of_45
Caption: selected, namely GSE40481 and GSE109345, which are mouse-derived, and GSE162694, which is human-derived ( **Supplementary Table S1**)  Click here for additional data file
Genes (9): ANXA2, CD44, CKB, LGALS3, PCSK9, PRKCB, SLC2A6, SQLE, TNF

Column: DataSheet_1.docx-3-GSE40481
Caption: selected, namely GSE40481 and GSE109345, which are mouse-derived, and GSE162694, which is human-derived ( **Supplementary Table S1**)  Click here for additional data file
Genes (20): ATF3, ATG7, ATM, CX3CL1, CXCL2, CYGB, EMP1, GABARAPL1, GDF15, HSPB1, ISCU, JUN, LASP1, PDGFRB, PRNP, SLC11A2, SLC1A4, SREBF1, TUBE1, USP35

Column: DataSheet_1.docx-3--
Caption: selected, namely GSE40481 and GSE109345, which are mouse-derived, and GSE162694, which is human-derived ( **Supplementary Table S1**)  Click here for additional data file
Genes (20): ANXA2, ANXA5, AR, CDH2, CFTR, DUOX1, EEF1A1, GNB1, MAGED2, MYH10, MYH9, MYO9B, PFN2, PLTP, RUFY1, SMARCA4, SQSTM1, SRXN1, TLR4, TRIM28

Column: DataSheet_1.docx-3-Intersection
Caption: selected, namely GSE40481 and GSE109345, which are mouse-derived, and GSE162694, which is human-derived ( **Supplementary Table S1**)  Click here for additional data file
Genes (20): ANXA2, ANXA5, ATF3, CX3CL1, CYGB, EMP1, GDF15, GNB1, HSPB1, JUN, LASP1, MAGED2, MYH10, MYH9, MYO9B, PDGFRB, SLC11A2, SLC1A4, SMARCA4, SQSTM1
